Paper: PMC8983148
Source: Rummagene, which extracts columns of genes from supplementary tables. Genes are given as human symbols even where the study used another organism, and not in the table's order.

Column: jciinsight-7-153921-s261.xlsx-Supplemental_Table_8-Unnamed_8
Caption: Supplemental table 8
Genes (324): A2M ACKR1 ACKR3 ACTA2 ACTG2 ADAMTS1 ADAMTS9 ADGRL4 ADIRF AIF1 AKAP12 AOC1 APOC1 APOD APOE AQP1 AQP9 AREG BASP1 BCL11A BCL2A1 C11orf96 C12orf75 C1QA C1QB C1QC C1R C2CD4B CALB2 CALCRL CALD1 CAPG CAV1 CAVIN2 CCDC80 CCL18 CCL20 CCL21 CCL3 CCL4 CCL5 CCR7 CD14 CD1C CD2 CD24 CD247 CD248 CD37 CD3D CD52 CD69 CD7 CD74 CD79A CD9 CDH5 CDKN1C CDKN3 CENPW CFD CKB CLDN3 CLDN4 CLDN5 CLEC10A CLEC14A CLEC2D CLIC3 CLU CMC1 CNN1 CNOT6L COL1A2 COL3A1 COL6A1 COL6A2 COL6A3 CORO1A COXFA4L2 COXFA4L3 CPA3 CPVL CREM CRYAB CSF3 CSRP1 CSRP2 CST7 CTSB CTSD CTSG CTSL CTSW CTSZ CXCL12 CXCL3 CXCL8 CXCR4 DAB2 DCN DDIT4 DEFB1 DEPP1 DERL3 DES DKK1 DSTN DUSP14 DUSP2 DUT EBI3 ECRG4 ECSCR EFEMP1 EGFL7 ELN EMP1 ENPP2 EPAS1 EREG ESAM EZR F13A1 FABP4 FAM107A FBLN1 FBN1 FCER1A FCGBP FKBP11 FLT1 FN1 FOLR2 FTL G0S2 GATA2 GJA4 GLUL GNLY GPAT3 GPR183 GPX3 GSN GZMA GZMB GZMH GZMM H2AZ1 H2AZ2 H4C3 HDC HERPUD1 HLA-DPA1 HLA-DPB1 HLA-DQA1 HLA-DQB1 HLA-DRA HLA-DRB1 HMGB1 HMGB2 HMGN2 HMOX1 HOPX HPGD HSPA6 HTRA3 HYAL2 ICAM1 ID2 IFI27 IFNG IGFBP1 IGFBP2 IGFBP3 IGFBP5 IGFBP6 IL1B IL1R2 IL1RN IL32 IL33R IL6 IL7R INSIG1 IRF7 IRF8 ISM2 ITM2A JCHAIN KCNMA1 KIT KLRC1 KLRD1 KRT18 KRT19 KRT7 KRT8 LCN2 LEPROTL1 LGMN LMNA LTB LUM LYVE1 LYZ MFAP5 MGP MGST2 MMRN1 MS4A1 MS4A4A MS4A6A MT1A MYH11 MYL9 MYLK MZB1 NCOR2 NHERF2 NKG7 NOPCHAP1 NOTUM OLR1 PAEP PAPPA2 PCCA PCLAF PCNA PCOLCE PCOLCE2 PCP4 PDLIM1 PI16 PLA2G2A PLAC9 PLAUR PLTP PLVAP PPFIBP1 PPP1R14A PRF1 PTGDS PTPRC PTTG1 RAMP1 RAMP2 RAMP3 RANBP1 RARRES1 RARRES2 RBP1 RCAN1 RERGL RGS13 RGS2 RGS5 RNASE1 RND3 RRAD S100A12 S100A8 S100A9 S100P SARAF SCGB1D2 SCGB2A1 SDS SEC11C SELE SELENOK SELENOM SELENOP SEMA3C SERPINA1 SERPINB1 SERPINB2 SERPINE2 SERPINF1 SERPING1 SLPI SNCG SOD3 SORBS2 SPARC SPARCL1 SPIB SPOCK2 SPP1 SRPX SSR4 SST STAB1 STC1 STMN1 SWAP70 TACSTD2 TAGLN TBX1 TFF3 TFPI TGM2 TK1 TM4SF1 TNFAIP6 TNFRSF18 TNFSF10 TOB1 TOP2A TPM1 TPM2 TPPP3 TPSAB1 TPSB2 TUBB TYMS UBE2C VCAM1 VSIG4 VWA5A VWF WFDC2 XAGE2 XCL2

Column: jciinsight-7-153921-s260.xlsx-pathways_DEgenes_celltypes_role-Unnamed_1
Caption: Supplemental table 7
Genes (57): ADGRE5 AGRN ALCAM ANXA1 APP CALCR CD22 CD34 CD46 CD6 CD80 CD96 CDH1 CDH5 CHDH CRYGC CSF3 CSPG4 EGF ESAM F11R FN1 GRN HGF IGF1 IL1A IL2 IL6 ITGB2 KIT LIFR MAG MIF MPZ NAMPT NCAM1 PECAM1 PROS1 PTN PTPRC PTPRM RELN RNASE2 SELE SELL SELPLG SEMA3B SEMA3F SPP1 THBS1 THY1 TNF TNFSF10 TNFSF12 TNFSF13B VEGFA VWF

Column: jciinsight-7-153921-s256.xlsx-SMCs_topmarkers-Unnamed_6
Caption: Supplemental table 3
Genes (168): AAK1 ACBD3 ACVR1 ADCY7 ADSL AK5 ARMCX1 ATG12 ATL1 ATL2 ATP8B2 AUP1 AVPR1A B4GALT3 BCL2L2 BCL6 BRAF CASC3 CASK CBLB CBX6 CC2D2A CCDC92 CCNK CCNT1 CDC26 CENPB CFAP410 CMKLR2 CMTM7 CNEP1R1 COA6 CRMP1 CSH1 CSNK1G2 CTDSP1 CTF1 CUL3 DEDD2 DENND3 DGKZ DHX36 DLD DLX4 DNAJC8 DNASE2 DOCK10 DTX3 DTX4 EIF3J ENO2 EPS15 ETNK1 FAM204A FAS FBXL7 FRA10AC1 FRMD4A GBE1 GPR108 GSTM4 HADHB HDAC5 HEPH HMCES KATNAL1 KCNE4 KCTD15 KIF5B KLF13 KLHL13 LARP7 LIX1L LPAR2 LSM10 LYRM2 LYSMD2 LZTS2 MAX METAP2 MORN5 MRPL2 MTDH NAALADL1 NCKAP5L NDUFS2 NECAB1 NFATC1 NIBAN1 NLGN2 NOAZFP NRXN2 NSMF NUP98 PAF1 PCGF5 PDS5B PEX2 PFKM PHTF2 PLCL1 PLEKHG3 PLIN4 POP4 POPDC1 POPDC2 PRKCA PRKCSH PRKD3 PRKG1 PSMC4 PTBP2 PWWP2B PYCR2 QDPR RASA2 RESF1 RNF115 RUNX1T1 SC5D SETD2 SHISA6 SLC23A2 SLC27A1 SLC29A3 SLC35B1 SLC39A11 SMIM26 SNAI1 SNX1 SOWAHD SP110 SPATA20 SRSF6 SSBP2 STAT2 STRAP SUCLG2 SYVN1 TAC3 TAPBPL TBC1D10A THRA TIMM9 TMEM259 TMEM41B TMEM80 TRAF5 TRIM22 TTC19 TWF1 UBE2V1 UNC13D UNC45A UROS USP3 UTP11 XPA YDJC ZFC3H1 ZMYND11 ZNF106 ZNF32 ZNF394 ZNF511 ZNF516 ZNF532 ZSCAN18

Column: jciinsight-7-153921-s257.xlsx-Stromals_topmarkers-Unnamed_6
Caption: Supplemental table 4
Genes (82): AAK1 ABHD14B ACIN1 ARFRP1 B4GAT1 BLOC1S6 BRIX1 BTD C15orf61 C1GALT1C1 CASK CCNB1IP1 CDC26 CEP85L CERK CFAP298 CHMP5 CLNS1A CMTM7 COPS4 CREB3 CYBC1 DEDD2 DNAJC8 ETNK1 FAM174C FAM32A FBXL7 GINM1 GLTP GNB4 GPR108 IMP4 INTS11 LYSMD2 MAP2K2 MAP4K5 MBTPS1 MED13L MED19 MED21 MED31 MRPL48 MRPS22 NAALADL1 NOAZFP NOB1 NUDT16L1 OSBPL5 PBRM1 PHAX PHKB POLR1H POLR2C PSMD6 QTRT1 RANGRF RBM6 RCSD1 RPL7L1 RPP40 RUFY3 RUVBL1 SAP30L SCO2 SEC22C SLC12A4 SMARCE1 SNRPN SRSF8 STIP1 STN1 TMEM115 TMEM259 TPP2 TRIM22 TUSC2 TXNDC15 UBAP2L VPS13C ZFTRAF1 ZNF106

Column: jciinsight-7-153921-s258.xlsx-Macrophages_topmarkers-Unnamed_6
Caption: Supplemental table 5
Genes (210): ABR ACP5 ADAM9 ADAP2 ADPGK AGPAT5 ANKH ANTKMT AP1B1 AP2A2 APH1A APOC1 ARHGAP4 ARHGEF10L ARL4C ATP6V0A1 ATP8B2 B3GAT3 BCAS2 BICD1 BOC BRIX1 C1QA C1QB C1QC C2 C8orf82 CAPZA1 CBFB CCDC57 CCDC92 CCL8 CCR1 CD14 CD163 CD4 CD99L2 CDC26 CDV3 CEP57 CFAP298 CHCHD7 CLN8 CLNS1A CLTC COL5A2 COLGALT1 COMMD8 COMMD9 COPS4 CSF1R CSK CTIF CYFIP1 DAB2 DCK DHCR24 DNAJA4 DOCK2 DYNC1H1 EML2 ETV5 EXOSC1 F13A1 FADS1 FAF1 FAM111A FCGBP FCGR1A FCGR3A FOLR2 FUOM GALM GATAD2A GATM GCA GLUD1 GPR34 GRK2 H1-3 H1-4 H1-5 H2AC20 HADHA HAMP HMGCR HMOX1 HNRNPUL1 HSPD1 HSPH1 IDH1 IGSF21 IQGAP2 IST1 JOSD1 KHDC4 KIAA0319L KIF1B LAIR1 LARP1B LGMN LILRB5 LIPA LRRC41 LSAMP MAP7D1 MCOLN1 ME2 MED13L MFSD1 MKNK1 MMD MMP9 MS4A4A MSI2 MSR1 MT-ATP8 NAA50 NAGA NCF4 NCKAP1L NEU1 NONO NPL NR1H3 NT5C NXF1 OMD OVOL1 OXLD1 OXR1 PABPC4 PBRM1 PGGHG PLEKHA2 PLPPR2 PLTP PODNL1 PPP4R3A PPP6R1 PPTC7 PRPF40A PRR7 PSMC4 PTPN18 RAD50 RANGAP1 RANGRF RAP1A RB1 REEP4 RESF1 REST RGL1 RGL3 RGS19 RNASE1 RNPEP RPRD1A RUNX1T1 SCAF11 SCN1B SELENOP SFXN3 SIGLEC1 SKAP2 SLC11A2 SLC12A7 SLC16A10 SLC1A3 SLC22A17 SLC25A35 SLC25A36 SLC8B1 SLC9A9 SLCO2B1 SMG7 SMIM26 SMIM30 SNRPN SNX10 SNX5 SNX6 SP110 SRGAP2 SRP19 SRPK1 STAB1 STIM1 SUGP2 SUPT5H SUZ12 TCAF1 TENT2 TEX2 TFRC TLE4 TMEM216 TMEM50B TREM2 UNC93B1 URI1 USF2 VMA21 VSIG4 WBP2 WDR26 WDR48 ZFAND2A ZNF292
